Paper: PMC4118493
Source: Rummagene, which extracts columns of genes from supplementary tables. Genes are given as human symbols even where the study used another organism, and not in the table's order.

Column: v1.xml-Table_II-Proteina
Genes (9): CCR5 CTLA4 CD28 SELL CD5 TNFRSF18 CD86 ITGAE TNFRSF8
